Paper: PMC7385390
Source: Rummagene, which extracts columns of genes from supplementary tables. Genes are given as human symbols even where the study used another organism, and not in the table's order.

Column: CAS-111-2482-s001.docx-1-Gene
Caption: variants, insertions/deletions, copy number variations, and gene fusions affecting 161 unique cancer‐related genes (Table **S1**)  Table S1‐S3  Click here for additional data file
Genes (15): POLE, BRAF, FGFR1, KIT, SMAD4, FBXW7, EGFR, RET, TP53, PIK3CA, PTPN11, CDKN1B, ERBB3, MET, PTEN

Column: CAS-111-2482-s001.docx-2-Gene
Caption: variants, insertions/deletions, copy number variations, and gene fusions affecting 161 unique cancer‐related genes (Table **S1**)  Table S1‐S3  Click here for additional data file
Genes (15): KRAS, IDH1, FGFR2, TSC1, HRAS, CCND1, AKT1, FOXL2, NOTCH1, AKT2, MYC, ROS1, ALK, CHEK2, NTRK1

Column: CAS-111-2482-s001.docx-3-Gene
Caption: variants, insertions/deletions, copy number variations, and gene fusions affecting 161 unique cancer‐related genes (Table **S1**)  Table S1‐S3  Click here for additional data file
Genes (15): PIK3CB, SRC, NFE2L2, SMARCA4, AXL, BTK, CDK4, MTOR, ARAF, NRAS, MAP2K4, HNF1A, GATA2, FGFR4, FGFR3

Column: CAS-111-2482-s001.docx-4-Gene
Caption: variants, insertions/deletions, copy number variations, and gene fusions affecting 161 unique cancer‐related genes (Table **S1**)  Table S1‐S3  Click here for additional data file
Genes (15): SMO, ESR1, H3C2, MYCN, KDR, RHOA, TSC2, ERCC2, FLT3, CDKN2A, GNAQ, BRCA2, CTNNB1, JAK1, MAP2K1
